Gene lists read by software from the paper's tables and supplementary files (Rummagene). Names were converted to human gene symbols, whatever the organism studied; row order is not kept.

Genes (5): ALDOA, DDX39A, H2AX, KIF2C, RACGAP1
Column: Table2.xlsx-Sheet1-Primer_name

Genes (314): ACAT2, ACIN1, ADAR, ADNP, AHNAK, ALB, ALDH1A1, ALDOA, ALDOB, ALYREF, ARGLU1, ARID1A, ARID3A, ARID3B, ARPP19, BCLAF1, BOLA2, BRD4, BTF3, BZW1, BZW2, C19orf53, CACYBP, CALD1, CALM1, CALML5, CALR, CBR1, CBX3, CBX5, CCNA2, CCT5, CD2BP2, CDC5L, CDV3, CDYL, CEBPZ, CFDP1, CHD4, CHERP, CNN2, CNN3, COPS4, CRABP2, CSRP1, CSRP2, CWC15, DDX17, DDX18, DDX21, DDX39A, DDX39B, DDX3X, DDX41, DDX42, DDX46, DDX5, DECR1, DFFA, DHRS7, DHX16, DHX9, EAF1, ECHDC1, EDF1, EEF1A1, EEF1G, EEF2, EHMT2, EIF3D, EIF3J, EIF4G1, EIF4G2, EIF4H, EMG1, ENO1, ENSA, FABP5, FAM50A, FKBP3, FLYWCH2, FUBP1, G6PD, GAPDH, GATAD2A, GATAD2B, GFAP, GIGYF2, GTF2F1, GTF2I, H1-2, H1-3, H1-5, H2AJ, H2AX, H2AZ1, H2AZ2, H2BC12, H2BC13, H2BC14, H2BC15, H2BC17, H2BC18, H2BC21, H2BC26, H2BC3, H2BC5, H2BC9, H3-3A, H3C1, H3C15, H4C1, HCFC1, HDAC1, HDAC2, HDGF, HDGFL2, HEXIM1, HLTF, HMGA1, HMGB1, HMGN1, HMGN2, HMGN3, HMGN4, HNRNPA1, HNRNPC, HNRNPD, HNRNPF, HNRNPH1, HNRNPK, HNRNPL, HNRNPM, HNRNPU, HSDL2, HSPE1, IARS2, IFI16, IK, IKZF1, ILF2, ILF3, IRF2BP2, JMJD1C, JPT1, JPT2, KHDRBS1, KHSRP, KIF2C, KRT1, KRT10, LAP3, LCP1, LDHB, LEMD3, LGALS1, LRPPRC, LSP1, MAGOH, MAGOHB, MAP2K4, MAPRE1, MBD2, MBP, MDC1, MKI67, MNDA, MPHOSPH6, MSN, MTA1, MTA2, MYH13, NCDN, NEFL, NHLRC2, NOC3L, NOLC1, NONO, NOP2, NPM1, NSUN2, NUCKS1, NUCLEOLIN, NUDT21, NUDT5, NUP133, NUP50, PABPC1, PABPN1, PAK2, PARP1, PCBP1, PCBP2, PCMT1, PCNP, PDAP1, PDLIM1, PES1, PFKM, PFKP, PFN1, PGK1, PHC3, PHF6, PKM, POLDIP3, PPIA, PPIL4, PPM1G, PPP1CB, PPP1CC, PPP1R2B, PRAM1, PRCC, PRDX1, PRKDC, PRPF6, PSMA7, PSMC1, PSME3IP1, PTBP1, PTMA, RACGAP1, RALYL, RAN, RANBP2, RB1, RBM10, RBM14, RBM17, RBM25, RBM39, RBMX, RCC2, RECQL, RFC1, RFC4, RIMS1, RPA1, RPL13, RPL14, RPL22, RPL24, RPL29, RPL5, RPS11, RPS23, RPS27A, RRP1B, RSL1D1, S100A11, S100A4, S100A6, SAFB, SARNP, SATB1, SET, SF3A1, SF3B1, SFPQ, SH3GL1, SMARCA5, SMARCC1, SMARCC2, SMC3, SNRPA1, SOD1, SPR, SRP14, SRRM1, SRRM2, SSB, STMN1, SUB1, SUMO2, TCOF1, TERF2, THOC2, THRAP3, THUMPD1, TKT, TMA7, TMPO, TMSB4X, TOP2B, TP53, TPM4, TPR, TRIM28, TRIR, TSSC4, U2AF2, U2SURP, UBE2E1, UBE2M, UPF1, VARS1, VIM, WAS, WBP11, WDR33, WIZ, XPO5, XRCC4, YLPM1, ZC3H18, ZC3H4, ZMYM3, ZNF207, ZNF280C, ZNF706, ZNFX1, ZRANB2, ZYX
Column: Table1.xlsx-Lactylated_proteins-Gene

Genes (6): HDAC1, HDAC2, HDAC3, SIRT1, SIRT2, SIRT3
Column: Table1.xlsx-Lactylase_and_delactylases-Delactylases

Genes (77): CNMD, EP300, F2, FOXP3, GCKR, H2AC1, H2AC11, H2AC12, H2AC13, H2AC14, H2AC15, H2AC16, H2AC17, H2AC18, H2AC19, H2AC20, H2AC21, H2AC25, H2AC4, H2AC6, H2AC7, H2AC8, H2AZ1, H2BC1, H2BC10, H2BC11, H2BC12, H2BC12L, H2BC13, H2BC14, H2BC15, H2BC17, H2BC18, H2BC21, H2BC26, H2BC3, H2BC4, H2BC5, H2BC6, H2BC7, H2BC8, H2BC9, H3-3A, H3-3B, H3C1, H3C10, H3C11, H3C12, H3C13, H3C14, H3C15, H3C2, H3C3, H3C4, H3C6, H3C7, H3C8, H4C1, H4C11, H4C12, H4C13, H4C14, H4C15, H4C16, H4C2, H4C3, H4C4, H4C5, H4C6, H4C8, H4C9, HMGB1, METTL3, MIF, PCSK9, SST, YTHDF2
Column: Table1.xlsx-genecard_download_genes-Gene_Symbol

Genes (372): ACAT2, ACIN1, ADAR, ADNP, AHNAK, ALB, ALDH1A1, ALDOA, ALDOB, ALYREF, ARGLU1, ARID1A, ARID3A, ARID3B, ARPP19, BCLAF1, BOLA2, BRD4, BTF3, BZW1, BZW2, C19orf53, CACYBP, CALD1, CALM1, CALML5, CALR, CBR1, CBX3, CBX5, CCNA2, CCT5, CD2BP2, CDC5L, CDV3, CDYL, CEBPZ, CFDP1, CHD4, CHERP, CNN2, CNN3, COPS4, CRABP2, CSRP1, CSRP2, CWC15, DDX17, DDX18, DDX21, DDX39A, DDX39B, DDX3X, DDX41, DDX42, DDX46, DDX5, DECR1, DFFA, DHRS7, DHX16, DHX9, EAF1, ECHDC1, EDF1, EEF1A1, EEF1G, EEF2, EHMT2, EIF3D, EIF3J, EIF4G1, EIF4G2, EIF4H, EMG1, ENO1, ENSA, EP300, FABP5, FAM50A, FKBP3, FLYWCH2, FUBP1, G6PD, GAPDH, GATAD2A, GATAD2B, GCKR, GFAP, GIGYF2, GTF2F1, GTF2I, H1-2, H1-3, H1-5, H2AC1, H2AC11, H2AC12, H2AC13, H2AC14, H2AC15, H2AC16, H2AC17, H2AC18, H2AC19, H2AC20, H2AC21, H2AC25, H2AC4, H2AC6, H2AC7, H2AC8, H2AJ, H2AX, H2AZ1, H2AZ2, H2BC1, H2BC10, H2BC11, H2BC12, H2BC12L, H2BC13, H2BC14, H2BC15, H2BC17, H2BC18, H2BC21, H2BC26, H2BC3, H2BC4, H2BC5, H2BC6, H2BC7, H2BC8, H2BC9, H3-3A, H3-3B, H3C1, H3C10, H3C11, H3C12, H3C13, H3C14, H3C15, H3C2, H3C3, H3C4, H3C6, H3C7, H3C8, H4C1, H4C11, H4C12, H4C13, H4C14, H4C15, H4C16, H4C2, H4C3, H4C4, H4C5, H4C6, H4C8, H4C9, HCFC1, HDAC1, HDAC2, HDAC3, HDGF, HDGFL2, HEXIM1, HLTF, HMGA1, HMGB1, HMGN1, HMGN2, HMGN3, HMGN4, HNRNPA1, HNRNPC, HNRNPD, HNRNPF, HNRNPH1, HNRNPK, HNRNPL, HNRNPM, HNRNPU, HSDL2, HSPE1, IARS2, IFI16, IK, IKZF1, ILF2, ILF3, IRF2BP2, JMJD1C, JPT1, JPT2, KHDRBS1, KHSRP, KIF2C, KRT1, KRT10, LAP3, LCP1, LDHB, LEMD3, LGALS1, LRPPRC, LSP1, MAGOH, MAGOHB, MAP2K4, MAPRE1, MBD2, MBP, MDC1, METTL3, MKI67, MNDA, MPHOSPH6, MSN, MTA1, MTA2, MYH13, NCDN, NEFL, NHLRC2, NOC3L, NOLC1, NONO, NOP2, NPM1, NSUN2, NUCKS1, NUCLEOLIN, NUDT21, NUDT5, NUP133, NUP50, PABPC1, PABPN1, PAK2, PARP1, PCBP1, PCBP2, PCMT1, PCNP, PDAP1, PDLIM1, PES1, PFKM, PFKP, PFN1, PGK1, PHC3, PHF6, PKM, POLDIP3, PPIA, PPIL4, PPM1G, PPP1CB, PPP1CC, PPP1R2B, PRAM1, PRCC, PRDX1, PRKDC, PRPF6, PSMA7, PSMC1, PSME3IP1, PTBP1, PTMA, RACGAP1, RALYL, RAN, RANBP2, RB1, RBM10, RBM14, RBM17, RBM25, RBM39, RBMX, RCC2, RECQL, RFC1, RFC4, RIMS1, RPA1, RPL13, RPL14, RPL22, RPL24, RPL29, RPL5, RPS11, RPS23, RPS27A, RRP1B, RSL1D1, S100A11, S100A4, S100A6, SAFB, SARNP, SATB1, SET, SF3A1, SF3B1, SFPQ, SH3GL1, SIRT1, SIRT2, SIRT3, SMARCA5, SMARCC1, SMARCC2, SMC3, SNRPA1, SOD1, SPR, SRP14, SRRM1, SRRM2, SSB, STMN1, SUB1, SUMO2, TCOF1, TERF2, THOC2, THRAP3, THUMPD1, TKT, TMA7, TMPO, TMSB4X, TOP2B, TP53, TPM4, TPR, TRIM28, TRIR, TSSC4, U2AF2, U2SURP, UBE2E1, UBE2M, UPF1, VARS1, VIM, WAS, WBP11, WDR33, WIZ, XPO5, XRCC4, YLPM1, YTHDF2, ZC3H18, ZC3H4, ZMYM3, ZNF207, ZNF280C, ZNF706, ZNFX1, ZRANB2, ZYX
Column: Table1.xlsx-lactylation-related_genes_set-Gene

Paper: PMC10985269
